Paper: PMC8213371
Source: Rummagene, which extracts columns of genes from supplementary tables. Genes are given as human symbols even where the study used another organism, and not in the table's order.

Column: Data_Sheet_2.docx-0-Gene
Caption: Genbank ruff coding sequences (CDS) as queries; for accession numbers and primer details see **Supplementary Table 1**  Click here for additional data file
Genes (14): HSD17B2 CENPN ZFPM1 BCO1 ZNF469 HSD3B2 HSD17B3 SPATA2L ZDHHC7 SRD5A2 SRD5A1 TERF2 SDR42E1 PLCG2
